Paper: PMC4438190
Source: Rummagene, which extracts columns of genes from supplementary tables. Genes are given as human symbols even where the study used another organism, and not in the table's order.

Column: SCI2015-943671.nxml--Antigen
Caption: profile of subcultured hPPCs was consistent with those profiles proper to hASCs and FM-hMSCs (**Table 1**)  Comparative cytofluorimetric analysis in hPPCs, FMhMSCs, and hASCs at passage 4CD45CD14CD34CD105CD73CD44CD166CD90CD29CD146PDGFRbeta
Genes (9): NT5E CD14 ITGB1 PTPRC CD44 ALCAM CD34 THY1 MCAM
